Paper: PMC3278922 (part 4 of 18)
Gene lists read by software from the paper's tables and supplementary files (Rummagene). Names were converted to human gene symbols, whatever the organism studied; row order is not kept.

Column: srep00264-s3.xls-Supplementary_File_04-Gene_symbol
Caption: Supplementary InformationSupplementary_Datafiles_excelsheets
Genes (2482): DEF8, IL17RA, ESYT2, IFT22, ADPGK, EFHD2, DHODH, ASCC3, DDX50, TCEAL4, TNFRSF1A, CLEC5A, STX2, ZBED8, HILPDA, MKRN2, ZNF574, AP1S3, RGMB, PDE7A, NFE2L3, CAMLG, OSBP, OASL, TMEM14A, MFAP2, NAXE, PLD3, CAP2, PXMP2, OSBPL1A, NMI, GNAQ, SEC24A, ZNF107, HSPA13, SYDE1, NCS1, NBEAL1, BCKDHB, NAPA, SLC24A1, STIM1, ACBD5, H3C4, PUF60, HBS1L, KDM5A, CCDC124, PRELID1, XYLT1, THOC1, ELOC, ZNF444, MYORG, SAYSD1, DEPP1, BCAT2, ZC3H15, MYADM, ECD, ZDHHC18, NTAN1, STX7, SEC13, NSMCE3, ITSN2, NRBF2, SNRPC, YIPF1, MED4, SLC2A1, TMEM106C, GPCPD1, TEX261, VPS41, DMAC2, PARN, SCRN1, CST3, KRT16, LY6K, DDX23, RHOBTB1, SCP2, SLC5A3, ROCK2, TTC3, FKBP14, RAB8A, PDCD5, BBIP1, RAB6C, GABPB2, MR1, EPDR1, HNRNPUL2, PHPT1, ABCF3, LAMTOR3, RILPL1, BCCIP, ARF6, APPL2, EML2, SPEN, TMEM248, BRD2, LENG8, USO1, SMPD4, VPS50, RAB5A, PLCG1, ATL1, NDUFB3, SBF2, ATP10D, NOMO2, HSPBP1, TPM2, ZNF513, WTAP, PTGR2, MARCHF5, ATP13A1, CCL8, DPYSL3, SAP30BP, CHST12, KLHL18, ACLY, SLC35A3, SCRIB, SEPTIN11, SLAIN2, RP2, TFDP1, C1orf174, EMILIN2, EMP1, SORBS1, CRTC2, FLNA, TUBB6, MRPL24, ANKIB1, HSD17B6, TIMM50, HNRNPU, MYO1E, DDIT3, WDR45B, PPP6R1, SLC20A2, MIOS, DNPH1, C3AR1, HSPE1, LAPTM5, GRHPR, RAB11A, SKOR2, ADAM10, SHLD2, MLPH, DHX32, UNC5B, ABLIM1, TRAPPC1, SUMO2, MX2, SLC49A4, EEF1AKMT2, COMMD5, TMEM123, MED20, YY1AP1, SPG21, APEX1, TMEM101, WWTR1, MYL12A, PSMC1, COL6A3, LAMC2, RPF2, KLK5, SMARCA1, CDC45, PXN, S100A10, GREM1, RPP38, IFITM3, GSDMC, CTNND1, FN3KRP, PLAU, INTS2, AHNAK2, COA5, SYNJ2, BPGM, IPO5, ZDHHC4, PAQR7, MRPS28, ZNF480, CAVIN3, TRAF2, PRRC2A, LRRC26, HUWE1, ACSS1, ARFGEF1, ERLEC1, GALNT2, ZNF219, ZBTB10, FOXN3, FCHSD2, NCOR1, NPAT, PMAIP1, SECTM1, NCOA5, COL9A2, ZZZ3, AKT1S1, PMVK, CBLB, SCAF8, CD9, MFGE8, UGGT1, DGCR8, MTAP, CCDC82, CFDP1, MKNK2, ZFYVE1, VANGL2, HDLBP, HERC3, FCGRT, PSPC1, RAB14, SHFL, RRAGA, IFT27, TFPI, H3-3B, MXI1, BKGD, RNF216, BCL7B, RABGAP1L, GNPAT, NUP62, PATL1, RNF166, CLN6, RAD23B, ARFGAP3, DHX16, TMEM131, KDSR, CDK19, OAS1, TCN2, THYN1, CAPZA2, SNRPE, KCTD2, CDK2, PATJ, HNRNPK, PRMT3, MRPL32, SRCAP, PEA15, NUMB, THAP7, TMED9, MCUB, ANKRD28, TRA2B, PNKP, RNF114, SLC25A28, FAM32A, SNTB1, PLEKHA4, IRF2BPL, SAE1, PEX12, TMEM18, EHBP1, MIMS1, APP, PLIN2, SMARCC2, GPATCH1, HNRNPC, CNBP, RAB6B, SMPD1, EXOSC4, PCIF1, SGMS2, ARHGAP21, FMO2, DSC2, PPP1R18, CASP7, DIABLO, ZNF141, DHRS1, ZNF544, MCAM, ZNF579, SRSF7, THBS1, STK25, TMEM45A, PDGFC, TM4SF1, C6orf62, MZT1, GLTP, TRIM22, NME7, TMEM47, ARMC10, KATNAL1, BOLA1, TOPORS, SLFN12, BMPR2, DDA1, ASB13, AS3MT, DERL1, NSD3, GLB1, UBE2J2, RNF34, H4C5, LAP3, CTSL, FNBP1L, STMN1, IMPACT, MIPEP, TNKS2, CDIP1, MYO6, ARGLU1, PDE5A, BCAP31, PPP1CC, REEP4, UBE2S, SEC11A, EFNA1, TIMM17B, UBE2V2, CERCAM, SNX2, MIX23, SESN1, LSM12, PFN2, SURF2, PVR, ELF3, COL8A1, LLPH, NYNRIN, PARP14, YES1, JAG2, ABCG1, LARP6, PLAAT4, PLOD1, SEPTIN9, FAHD1, NOAZFP, LBH, BLVRA, FIBP, EIF3D, CBX7, HRCT1, TSLIG3A, YIPF6, SYNM, KDELR3, BTBD3, DOCK9, PLAAT3, RPL7, CBX4, LRRFIP1, STXBP3, RTL8A, MICAL1, MX1, GTSE1, TMEM186, VEZT, SUMF2, ARL6IP6, PQBP1, MVP, MZT2B, CD2AP, NUDCD2, PSMD13, CCNG1, SCD5, NBL1, IMPDH1, FNDC3B, TBC1D2B, ME2, OGDH, WWP1, HAPLN3, VGLL4, SON, SS18, PIH1D1, MTF1, ADH5, PPP4R3A, HMGN3, FAM168B, TXNDC5, ACAP2, MRPL39, CD163, ACTR3B, ARHGEF1, CNN3, TBC1D17, DYRK3, TAPBPL, FN1, ZC3H14, LMNA, PPP1R12C, CFAP97, MEX3C, FKBP8, GIPC1, TSHZ2, DSG2, APOL1, NT5E, GATAD1, TMEM258, SMARCB1, ATP8B2, KANSL1, PRXL2C, ERBB2, SYNPO, NECAP2, NUCKS1, SEH1L, DCBLD1, SSB, PFKM, PI4KB, COQ2, HERC6, UBA52, CCL5, TMEM59, GALK1, NRBP2, KIF16B, ZNG1A, DMAC1, CXCL16, LRIG1, DYNLRB1, EMC4, SLC35A2, BAG6, DUSP23, DAGLB, PRTFDC1, ZBTB26, GTPBP8, IRF3, RASA3, FBXW4, PCSK7, LRRC8B, DYNC1LI2, CLDND1, UACA, PRPS1, HDAC1, CHSY1, ZNF358, TMEM51, PIP, SSX2IP, DNAJA4, PFKP, ZNF808, STPG1, ZNF584, DNAJC1, KIFAP3, KRT80, POLI, MSRB3, ARL6IP4, GPD2, MBP, UTP23, HNRNPDL, PSME4, RHOA, MTR, NNT, LRCH3, NT5C3A, TSPYL2, TRAPPC3, PRKX, NDUFB5, ARL16, TMUB2, NAGK, HUS1, PTBP3, FBXO11, TOP2B, PHF20, PLRG1, ENG, PCSK1N, ITGB1, SPATS2L, LRWD1, PACSIN2, TFF3, ZNF526, ZNF85, NAT9, TMEM63A, GOLGB1, BTG1, ZNF672, FEZ2, RSAD2, ADAP2, SNX9, KCTD11, C19orf12, C11orf52, MYL6B, KCTD10, CADM1, RETREG3, MT2A, AIG1, C8orf82, HTATIP2, DENR, ZBTB9, ACTN1, KIAA2013, SLC29A1, PSMB9, TPRA1, ASCC2, LY6E, CAP1, OSBPL8, PACSIN3, DOLK, SNRNP35, NT5C2, GPX8, NKIRAS2, GOLM1, HEPH, ZFYVE21, CAVIN1, RUFY1, STOM, RCN2, ZNF410, DHTKD1, RAB34, TMEM219, TNC, NBPF10, PRKAR2A, TPM3, NRBP1, SLC35F5, LCORL, SOS1, TRIM29, CYP4Z1, CNDP2, ANXA4, SLC17A5, EPC1, EEF1G, MBTPS1, CHRAC1, SPI1, RABEP1, ZNF652, ASCC1, DACT1, DNAJC11, NAA10, GOPC, ZNF43, PHLDB1, NIT2, NMB, DMWD, HMGN1, HLA-E, MAGT1, COG3, FRRS1, ECI2, LRRC59, TXN2, COL1A2, PPP1R1B, SAFB2, HENMT1, GSTK1, MGAT5, RND3, BABAM2, FBLIM1, HNRNPH3, ZNF428, TIGD5, PROS1, PSAP, TPD52L2, TIMM22, PTP4A3, CALM3, LOXL2, RAB27A, ACOT7, TGFBI, MCRIP1, EIF5B, XPO1, DDIT4, MELTF, PDIA3, LACTB2, EEIG1, DAZAP1, ZNF768, VGLL1, ZNF322, LIG4, TGFB1, TTLL5, DENND11, TBX3, ATF3, EGLN1, AFF1, NDC1, PTPRF, BTN2A1, ST6GALNAC6, AMD1, RAB13, FCF1, SNURF, CTTNBP2NL, COLGALT1, CLEC7A, ATP5MG, KATNA1, CNN2, GTPBP1, PDLIM7, SUN2, USF2, IMPA2, INSIG2, PIGT, RASSF2, CUEDC2, APMAP, MPHOSPH10, MEMO1, CRK, USP54, HRAS, FAM50A, NSL1, TXNDC9, MRPL52, NKIRAS1, RAP2B, VAMP2, ATP8A1, GNE, BLTP1, KEAP1, FAM162A, SMARCE1, PPM1H, OVOL2, ADM, ROMO1, AKAP9, PCBP2, MRPS24, HM13, CYBC1, TM2D2, TOP1, PSMD14, MOB3B, MCCC2, GTPBP10, P3H4, ARHGEF3, GLRX5, TRAM2, POM121, GPS2, DBT, EIF4G1, C2orf69, NSDHL, CP, IL10RB, IL1B, ST8SIA6, COA6, NUDT5, TAOK3, MMP14, EHBP1L1, GPR160, LMBRD1, MSI2, ZNF675, GTF2H5, MRAS, DHX36, CDK5RAP3, ST7, AP2B1, RMI2, IFIT3, SFMBT2, PPP1R12B, AZIN1, HLA-DPA1, SCAF1, COA7, RETREG2, FBXL5, HLA-A, DLG1, NPR3, BATF, NRF1, NEK4, CTU1, MZT2A, AEBP1, REPS1, ISCU, DCTN3, PLEKHF1, BSCL2, LIX1L, ICE2, CMTM8, DLAT, BCAM, PDCD7, PAPSS2, LRRCC1, STAT6, KXD1, SVIL, CTSC, NAT14, AKR7A2, AARD, RCOR3, SHQ1, HS6ST1, MID1IP1, CDC123, PDHA1, RIOX2, RITA1, RARRES2, NDUFC2, GBP2, CD109, NCK1, IFT25, CCDC12, DAB2IP, ABTB2, SMC1A, SH3PXD2B, SOSTDC1, TIMP2, SQLE, BUB3, CCNG2, MYO5B, NT5C3B, MED10, ADNP, ACTR3C, PKN2, COL4A2, ACP1, CPSF2, MOB4, MED6, TSNAX, OBSL1, TFCP2L1, CDC20, CD99, ALG6, KIF5B, MRGBP, MTMR12, ZNF407, EIF2AK2, FOSL2, MICU1, HPRT1, CEMIP2, TWSG1, RRAS, CEBPB, ISG15, VCAN, PRXL2A, MRPL22, FSTL3, SLU7, DBNL, XPO4, TRIM67, ZNF138, CLTC, CIRSR, KMT5B, MYLK, EIF4A3, DBR1, ZNF121, ACBD3, SFXN4, HAUS1, TMBIM1, HLA-DRB1, LTAP1, LMCD1, NES, DCTN2, SKP1, KRT18, USB1, COL11A1, DTD2, USP46, ELOF1, HLA-DPB1, ZNF443, UCHL5, LMAN2, RSBN1L, CDH3, THY1, KLHL36, MPC2, TIMMDC1, ZNF787, SDHAF3, DKC1, RPL18A, DFFA, PARVA, HNRNPA1, MLLT11, PRKACA, NF2, NABP2, PHLDA1, UCK2, CD63, KRT10, DDAH1, NOMO1, PSMC2, ATF1, LY75, ZSCAN18, NOSIP, AQR, SHC1, NDUFS6, ATG101, ARNT, TUBD1, MSL2, BCL2L13, OXA1L, EMP3, DRAM1, COA3, SIX5, SNUPN, SAT1, VKORC1L1, LZTS2, RABGGTA, GOLIM4, RPS29, KLF6, MRPS14, IFNGR1, RGP1, SPRED2, CTNNBL1, ALKBH2, TOMM5, TUBA1A, FNDC4, CBY1, CDK9, ACIN1, RPS21, BAX, SNN, RPLP0, DZANK1, NFE2L1, NCOA3, ERG28, SRP19, SPINT1, HNRNPCL1, BUD13, CITED4, STN1, VAMP8, KLF15, C1QTNF1, CHLSN, CORO1B, TNFRSF14, NUP155, RELL1, HNRNPM, TGFBR1, DKK1, PYCR3, HLA-B, CLIC1, FURIN, RNF19B, SIDT1, EFR3A, SUGT1, VPS13A, TIMP3, CIART, SPG11, SMARCAD1, POLH, SEC23A, TSC22D3, AMMECR1, IGFBP2, TOR4A, GGA2, FAR1, WDR20, OTUD5, PDCD2, YTHDC2, NRSN2, SOX10, CDC42EP4, COLEC12, CORO1C, MRPL12, GNA13, KIF2C, GPRIN2, H4C2, GATAD2A, ZCCHC17, YTHDC1, RASSF1, TLE3, PHETA2, VPS4A, KMT2A, LTBP1, MTMR14, DNAJB2, LSR, PCGF3, GALNT18, VEGFA, RB1, IFIT1, FASN, COL12A1, CD151, UPK3BL1, SDF4, SEC23B, SLC33A1, CD59, TOM1L1, CINP, IRF6, NCSTN, RAB21, SUMO1, UFD1, CCT8, KIFBP, CDKN2C, CLPTM1L, SWAP70, ZNF700, RNF115, TBC1D23, EIF4A1, CYB5R3, TMEM38B, RGCC, IFNAR1, MPLKIP, H1-10, ETS1, MRPS18B, IGFBP5, DDB1, UBALD1, ID4, TP53I13, SSNA1, NFKB1, MIEN1, PDGFB, RCCD1, SBF1, ASPH, PLEKHA3, ZNF532, FBXL20, RNF213, ABHD8, GTF2F1, ZNF680, CTSB, MANEA, PPID, RASGRP3, INO80E, LAGE3, PPIG, CLIP1, CDC42, CARHSP1, GTF3C6, CEP83, NRP1, LDB1, RAD54B, TRIP12, SIAH2, DNAJA3, PAPOLA, SEMA4B, PPM1M, GLYR1, USP16, PAGR1, POGLUT3, DAPK3, EDN2, CLCN7, IRAK4, APOL3, KMT5A, TUBB2B, TOR1B, CALCRL, NDUFA12, ZC3HC1, NAPEPLD, SENP7, NAB2, TNRC6B, ILRUN, TEN1, ENPP5, DYNLT1, UBASH3B, OPA1, ANKRD36, VPS72, PRKAR1A, BACH1, MEA1, ACSL3, PKP4, PTPN18, TBL1X, CDH1, SPECC1L, TMCC1, NAA30, PPP6R2, EDARADD, ZNF28, MUS81, ATL3, YIF1A, INO80, RPL37A, RAD21, BARX2, IQSEC1, RCC1, BACC1, RNF19A, HSPG2, IFRD1, NT5C, ATRX, STK17B, PLEC, GCLM, CHD8, NIPA1, MGAT4A, SETDB2, ARID2, GTPBP6, FLOT1, PNO1, ATAD2B, SMS, SLC35B3, AQP5, IGFBP3, LAMB3, ABHD4, SEC61A1, B4GALT2, SAMTOR, CRABP1, TMEM139, GEMIN5, FKBP7, PPP1CB, PTK7, AKAP11, RAB33B, LRRFIP2, DNAL4, GRN, CACYBP, AUTS2, TBC1D12, RAB24, FBXL6, MDK, ACTR10, VMP1, COX20, NCBP2, HSPA1A, CDKAL1, ETV6, TMED2, STEAP4, CNPY3, ZNF664, CEP104, DAPP1, SLC25A13, TNIP1, AAMP, APOL2, DSE, NAMPT, VPS13C, POLE3, EIF4EBP1, UBA2, DHX38, CARD19, FNIP2, ADGRG6, AP3D1, ETNK2, THOC2, TOX4, CDKN1B, TTC14, NFKBIL1, SMARCD1, CD86, PNISR, VDAC3, HSP90AB1, KDM2A, MDFIC, MDM4, ZNF398, NRARP, GPR137B, PAQR3, CCDC137, VDR, MAPRE2, VPS4B, RIF1, EXOC6B, TPP2, EML4, EEF1B2, PM20D2, HNRNPA0, RPS6KA3, RPL23, ANKRD13C, MANBA, GON7, PLOD3, FERMT2, MYOF, CD93, PMM1, PDCD4, RAB23, CBR3, CUTA, GAR1, CIAO2B, KLK6, C1QA, IL34, ITPKB, SPDEF, BTN3A1, ITGBL1, DPM2, HMGN4, HEXB, SACK1H, PPM1F, IFI44, PRDX5, NRP2, STIP1, GPATCH3, TAB1, DNAJB11, TMC5, TUBG2, EZR, CREBZF, THAP5, SMU1, DEK, RAB3IL1, MYL9, DENND2D, SHOC2, JOSD2, BNIPL, C1GALT1, SMNDC1, MAPK1, SYT11, PLGRKT, IFI6, PHF20L1, MPV17, EFNA4, EIF4E, TMEM87A, PPP1R14B, ULK4, GOLGA7, LAMA4, ATR, CDV3, FASTKD2, BGN, SRRM2, UBE2D3, KDM7A, PIGN, SERPING1, IFI30, THEMIS2, SSR1, ITGAV, C9orf152, HP1BP3, ALDH1B1, UQCC2, EIF2AK1, RMI1, SF3A1, CAMSAP2, CDKN2A, BOLA3, TBC1D8, UQCC4, TAOK2, NCAPD2, AMIGO2, OS9, CRISP3, NFX1, TMEM242, KIFC2, ATP6AP2, BRD8, TSPAN15, ERF, EMC10, KRT23, ZNF512, MTCH1, PLTP, GNS, SF3B1, PIGQ, CISD2, RECK, SLC39A7, GMPS, SEC63, IRAK1, RALBP1, TFAP4, PMPCB, KCTD15, MRPL16, MCM7, CARD6, ALG2, EIF2S1, EFHD1, LMOD1, ZNF507, RNF26, TMED1, UBE2K, TBCD, VPS28, NFYC, CSRP2, SHISA4, TPM1, EXOSC5, MEAF6, ATG3, CEP290, NUCB2, IFI27L1, ZNF638, ERGIC2, GAS6, IFIT2, ZBTB43, CDKN1A, MTERF2, EXOSC3, RPL23A, SNX12, ANXA1, TRAPPC4, FCGR3B, NME4, CPSF7, MICALL1, CRYZ, MPI, DPM3, MBIP, LUC7L3, SORBS2, STAT2, MORF4L2, DGCR6L, PTS, CCNE1, MED15, PARP1, ANTXR1, IWS1, TCP11L2, GJA5, CENPT, CDC50A, ISG20L2, MDFI, B4GALT1, MAD2L2, PJA1, MB21D2, BTBD9, CHCHD3, GPR157, ABI1, ZC3H18, LEMD2, RNF13, GALNT7, ZNF524, DICER1, GRHL1, RESF1, SP100, JPT1, ANKH, CDC40, SEC24C, SH3BP5, GSTM3, DTX3, CSGALNACT2, EPOP, CALD1, B3GALT6, HMGCS1, UBR4, P4HA1, CPVL, SAR1A, TULP3, CNTROB, SAV1, GNPTG, PSMG1, TXNL4A, CSNK1A1, WDFY1, CD46, SPP1, CLOCK, MAGEF1, UBE2H, CCDC167, PIBF1, EDF1, TPR, DHX9, UBFD1, TMEM9B, GBE1, NFKBIB, SRSF9, ZNHIT3, UBA1, MAGED2, UBE2G2, COPZ1, KDM3A, KRCC1, LANCL1, CAPG, BAMBI, ABHD17C, MLEC, EEF2, ZNF800, PDLIM3, MAT2A, THOC6, CEP170, FRG1, SLC19A2, BABAM1, IFT52, CHN1, EXTL2, RALGPS2, EDEM1, TOB1, RHBDD1, LIMS1, VPS39, RCN3, ZNF160, NABP1, ACYP1, ZNF445, PCYT1A, FADS1, CYRIB, RANGRF, SEL1L, MAF1, H2AC6, DYNC2I1, CD68, NUDT14, NIPBL, POLDIP3, PLAUR, PTGES3, GDPD1, TOMM6, PDIA4, EEF1A1, MGST3, MCMBP, NRAS, PGPEP1, GBP1, LETMD1, BFAR, ATP6V0A1, PPP2R5C, MGAT2, SND1, IRX1, ARHGEF19, PES1, SPAG1, IVNS1ABP, MBOAT7, PUS7L, ANP32A, IER3, SLC25A51, HMGN2, PRPS2, TRIB1, COL8A2, VTCN1, RHEB, COXFA4L3, CXorf38, NUP54, BLOC1S5, ZNF510, ZBTB41, SNRNP48, TCEA3, UBE2E2, MACF1, SGCB, ASS1, SERF1B, TMEM168, SUSD1, CD14, DNAAF2, TBL1XR1, FBXO42, ARHGEF5, CAMSAP3, TOR1AIP1, RORA, RIPK1, C6orf89, MAP3K13, CCL2, EVL, EIF5A, PKN1, CCL13, SRC, NISCH, BUD23, GNB1, C7orf25, TEX9, TTI2, GPNMB, TNFSF15, MAPKAP1, IFI16, FUBP3, ITPRID2, TEAD2, CAV1, THADA, FZD1, CHTOP, CCDC107, ATF5, CLIC4, CBX6, TECR, SDE2, APIP, ARPC5, FUBP1, BCL2L12, PLEKHB2, ZNF217, KIF3A, MED29, SEC16A, CDC37L1, POFUT4, VPS29, H1-0, SMO, C1orf216, PEBP1, CES2, ATP2B1, NOP53, KLHDC3, HLTF, TPRG1L, TM7SF3, DESI2, ISY1, NUCB1, EIF3B, EIF2AK3, EPHX1, CCDC117, STAC2, BUB1, MAGOHB, AIFM1, ANKRD17, COG6, ODR4, CDK12, CTHRC1, SDHAF4, GTF3C3, PSMD4, SNRNP70, TSPO, TBCB, GGCT, USP3, HNRNPA3, MRPL14, ACTA2, KDM6A, IDE, GPATCH11, AHI1, SEC11C, MAP3K2, RIC1, RUNDC1, ELN, CENPW, TM4SF18, VPS26C, FAM114A1, IFI27L2, JCAD, SLC15A4, DTX3L, ZMYM2, KAT8, H4C14, RUSC2, AK2, GNB4, ARLN, PRKAR2B, ACKR3, SIRT1, COG4, HERC1, MXRA7, SCNM1, RTL8C, SLC30A7, LIMK2, FOXJ3, ARHGEF37, MINDY2, FUZ, VIRMA, PPAN-P2RY11, USE1, MEF2A, MAP2K7, MEX3B, MED30, RPS6, VAT1, MOAP1, TRIM5, SLC44A4, HID1, ELP5, DPY30, AQP1, TRIR, DENND5A, CERS5, TAGLN2, ZBTB18, UBP1, STRN4, PSMB5, HPS3, ABCF1, ZNF117, ARCN1, ZNF785, VPS13D, PMEPA1, MAP3K5, GFM1, CHMP4B, STARD3, ZFYVE9, METTL14, LRRC57, VCAM1, CFL2, GTF2I, CBR4, SMARCD3, CCDC174, RNPEPL1, SEPHS1, ARIH1, CDC42EP5, USP1, RSU1, TSLIG1, CDCA4, RPL35A, HBB, UBR1, TRRAP, ATP1A1, ARID4B, PPP4C, SYNE3, MED22, TASOR2, WBP1, HLCS, PRMT2, HSP90AA1, C1S, C1orf198, ALDH1A3, PTPA, YME1L1, SLC38A1, PPP1R14A, RASSF4, RANBP2, ENTR1, ZNF33A, TK2, KMT2C, CLMP, CD74, SLF2, BAG2, PBDC1, APOL6, DDX5, ZNRD2, TSPAN14, SEPTIN10, ZNF655, QSER1, ZNF33B, OGA, DOP1B, HIGD2A, AIFM2, ETV3, RUFY3, IFNAR2, RBBP5, ARL4C, ISCA2, PPM1B, NBPF11, CYTH3, NADK2, SDC4, F13A1, ACTR3, MAF, GNAI3, ZNF274, ZNF207, SPSB1, CKAP2, FKBP2, OSBPL9, DNAJC15, RDH11, PNMA8A, SART1, YKT6, SPOPL, SAMM50, WASHC4, ITGA6, SLC7A7, RAB27B, SOX4, MON2, ACOT13, SERPINB5, NFKBIE, ARHGEF9, ATP10A, SDF2L1, VKORC1, DUSP14, ZNF830, NDUFS1, CYBA, SLC66A2, CREB1, FAM241B, TIMP1, NSF, BPNT1, QSOX1, CYBRD1, HBA2, VWA8, ARL8B, KDM4C, TFPT, FZD7, GORASP2, BRK1, LTA4H, ZNF224, PAPSS1, PGAM1, SNX27, WDR26, GUSB, HMGB3, NPLOC4, UBE3C, ZBTB2, H3-5, PRRC2C, OLA1, MSH2, MORN2, PER3, GPM6B, LSP1, RPL21, HSD17B14, TXNL4B, MIIP, STAT1, COXFA4L2, PSMC6, DCUN1D3, STX4, IL1RN, SLTM, KCNE3, FAM180A, ATIC, MGA, KCNK5, AKTIP, URM1, CFLAR, PYGB, CLEC11A, TBC1D30, MAX, C1RL, RBX1, TAB2, PPHLN1, QNG1, MET, ANTKMT, VIPAS39, KMT2E, PFDN6, DCAKD, SLC15A3, HSPB1, GALNT11, HMGB2, BNIP3L, E2F3, TPT1, GNAI1, ARHGAP32, MORC2, ZDHHC7, CEP70, SIRT2, SLC25A12, FXYD5, TPGS1, ZNF37A, SPAST, WAC, BBX, PIGK, BMP8B, DPP3, INO80B, PDLIM5, IGBP1, HECTD4, TJP1, PLEKHG1, TRPS1, CDIPT, RAB29, C11orf68, STC2, BPTF, MTSS2, VTI1B, FAT1, ANKLE2, OARD1, UAP1, GGNBP2, CPSF6, BRWD1, JDP2, POLD1, AKT2, LIPA, COPZ2, NBEAL2, ZHX2, SP3, BRD7, SLC8A1, TEX30, NDRG1, URI1, TSPAN1, AK1, CXXC4, DR1, CTIF, SEC61A2, MAN1A2, NADSYN1, RPL31, CD2BP2, CAST, ANGPTL2, DYRK1A, PRIM2, PRRX1, HEATR5A, PSMA4, MTX2, CDC37, TARDBP, NHSL3, PDS5B, EXTL1, TMEM107, PGAP3, ULK1, RSRP1, KANK2, S100A1, EEF1AKMT1, SINHCAF, MRPL53, RPL39, AHSA1, ZNF780B, C1QB, GPKOW, USP5, WDR43, DNAJB4, SRSF11, HTRA1, TMEM243, RALB, SFXN3, SEC22C, TRIB2, ZBTB20, GADD45A, SORT1, ARMCX1, PIP5K1A, MOCS2, TFIP11, ENAH, RANBP1, EFEMP1, TNFAIP6, KLHL9, TTC22, BICRAL, PRSS23, CCR1, NCBP1, TEAD1, RAP1A, APLN, SLC25A25, H4C15, IFIH1, HEATR5B, RALGAPA2, METRNL, LGALS8, VIM, CLK1, EMC6, LUC7L2, NIBAN2, SPRY1, DUSP6, ZBTB22, ELF5, HNRNPA2B1, LNPK, XRCC5, TMEM38A, PIP4K2A, ARHGAP5, MFAP5, SLC24A3, TMEM150A, CHI3L2, ARHGAP15, SF3B4, GRB2, RABGAP1, PPP1CA, BNIP3, NKAPD1, PCYOX1, ZFTRAF1, GAPDH, PNPLA8, CKAP4, GNL1, FBXO10, NUP153, SLC60A2, PALLD, DNASE2, STX10, RBBP7, CYB5R1, PRKACB, NDUFB6, SEC31A, DGKD, ZNF839, UHRF2, NDUFB8, CDCA7, TINF2, LPP, LITAF, SVBP, MED13, THBS2, EDIL3, PLSCR1, HSP90B1, LNPEP, CRABP2, SH3YL1, NGRN, FEN1, RPL39L, LDAH, RCBTB1, UTP3, TPGS2, UBE2R2, POLD2, TSPAN3, NANS, DDX55, USP34, MAPK6, CREB3L4, RRAGD, CEP63, SNX13, GSAP, CFAP20, MEX3D, NSD1, PLEKHO1, CDK2AP1, PIK3R3, USP18, VRK2, RNF7, TFE3, SETD3, RBSN, ACD, DNLZ, FRS2, CDKN2B, DDI2, NECTIN1, GFOD2, FMR1, DDX24, INPP5E, AFDN, RSL1D1, WDFY3, SMARCA2, HCFC1R1, C6orf47, ADA2, CLCC1, FAM234A, TPM4, TWF2, PRPSAP2, LMBR1, TUSC1, PSMD2, H2BC21, DUSP4, FBLN2, EHHADH, NSFL1C, PSMA6, TMSB4X, AHNAK, SHARPIN, DCTN4, MYO1D, TADA2A, CHD7, B3GNT2, QRICH1, SART3, ANTXR2, C11orf58, GRINA, ALG8, TMEM50B, MUCL1, CHST3, MCAT, AKIRIN1, QPCTL, LIN37, HIPK3, FAM107B, CCDC85B, NSA2, WSB1, HAGH, PRDX3, CHID1, ST6GAL1, ARL8A, GTPBP2, PRKCD, EXOSC1, TEF, AAGAB, MRPL51, ZMAT3, CRELD2, NDC80, PLEKHS1, KITLG, CALU, TM9SF4, PITPNB, CXADR, LRRC14, CYTH2, LYRM7, ZDHHC24, ITM2B, TSPAN33, IGFBP7, EMD, OVCA2, ZNF337, SLC35A4, CRIM1, INTS14, PTPN12, WDHD1, VPS45, PDXDC1, ADSL, MRPS25, PPM1G, LGALS1, ELK1, IL6ST, SH3KBP1, SPATS2, RPS20, RIOK3, ARL3, HDAC7, NDRG2, TFAM, TRIM21, POLL, SUGP1, GIGYF2, UBXN7, SARS2, RAD50, DCAF1, CEBPZ, CCDC80, OCIAD2, ELOVL5, MYDGF, CASP6, PCBD1, TMEM45B, AP1AR, TP53INP1, RPP25L, LATS2, PUM2, IFI35, HNRNPL, TENT4A, ATP2B4, MAOB, MPZL2, ANP32E, PPFIBP1, FKBP10, MARVELD1, C1QC, TMEM43, NCF2, TFRC, PLEKHG4B, TTC27, AGR2, NEK7, PSMC4, ZNF701, VSNL1, PISD, TAB3, SNRPD3, BEX3, ZFC3H1, ZMYM4, NCK2, POFUT1, TTC39B, EBP, PBX1, RPS6KB1, HPS5, UBE2E3, LDAF1, PLS3, RHOG, TRIM59, GRK5, CCDC102A, FCGR3A, DDAH2, HS6ST3, IFI44L, WNK1, CGAS, GRB7, CD164, FZD8, KRT17, CTSA, BTG3, PPP1R10, SDC2, FLNB, TIGAR, FXR2, FOXA1, EPG5, TM2D3, THRAP3, LRRC42, HIVEP1, HNRNPLL, UTP4, TRIM8, RGS19, SGCE, TOMM70, CAPN7, MARCHF7, IFI27, DDX39B, EWSR1, BMF, CASP8AP2, PPA2, JOSD1, LPCAT2, CRISPLD1, PAM16, FAM76A, CMPK1, P4HA2, KTN1, NUPR1, TREX2, ZMYND8, TUBA1B, MGAT4B, GNL2, CCDC50, VPS13B, NUDC, DMXL2, KPNB1, CUL4B, C5orf24, ZNF678, RAB5C, UBE2E1, PLP2, ZMAT2, PJA2, SENP5, SNW1, RHOC, FYTTD1, CENPN, TUBB2A, UTRN, NFE2L2, FKBP9, TMEM109, AGPS, ZNF875, INHBA, AAK1, PTMS, TLR2, ERMP1, GLIPR2, CHI3L1, CD53, SMAD7, LIFR, ADIPOR1, CERS2, ERCC5, GLIPR1, GTF2A1, DEGS1, PRRG4, PRRC1, NET1, MSR1, CAAP1, RNF138, UGDH, PRKCI, EIF6, SPC25, ADPRS, STAT5B, NOMO3, ZNF548, NUP37, IMP3, HSPH1, TNFSF13, SNX7, HEXIM1, ANAPC1, ERAP1, ZNF432, PURA, ALMS1, DOHH, SUPT5H, SMARCC1, TMEM62, POC1B, HSPA9, MIGA1, FAM177A1, CNPPD1, LSM14A, ZNF696, GTF2E2, ZMYND11, NUDT9, ARFIP2, SIRAL1, RSF1, PGAP1, FAM91A1, ZPR1, CMTM7, WIPF1, PNRC1, KDM5C, DBI, PCNP, MAP7D1, GLS, SLC41A1, PMP22, EXT1, SULF2, RPN2, KANK1, SNX6, GANAB, SDC1, PLOD2, BCAS2, SCO2, BRI3, BOD1, CPT1A, CLUL1, TCEAL9, PPP1R13L
